Source: Rummagene, which extracts columns of genes from supplementary tables. Genes are given as human symbols even where the study used another organism, and not in the table's order.

Genes (5): AXL GAS6 MERTK PROS1 TYRO3
Column: srep26662.nxml--Gene
Caption: 2.99 × 10−3, OR = 2.015; Pc = 2.37 × 10−3, OR = 2.117 (**Tables 1**)  Summary of SNPs for TAM-GAS6/PROS1 allele frequencies with Behcet’s Disease in the First StageAXLTYRO3MERTKGAS6PROS1

Paper: PMC4879572
